Paper: PMC8508505
Source: Rummagene, which extracts columns of genes from supplementary tables. Genes are given as human symbols even where the study used another organism, and not in the table's order.

Column: cancers-13-04884.nxml--Multivariable_Interaction_pCR_Models
Caption: therapy variables (T-DM1-containing vs. none and ET-containing vs. none) were tested as main effects (**Table 5**)  Adjusted standardized ORs of genes, including therapy variable, with significant impact on pCR in multivariable logistic regression models. All 53 gene expression levels and PAM50 subtypes were entered. Significant ORs ≤ 1 are shown in red; ORs > 1 are shown in black. Abbreviations as aboveFactorT-DM1 therapyFOXA1GRB7RRM2
Genes (6): BAG1 CXXC5 GRB7 KRT14 MAPT RRM2
